Gene lists read by software from the paper's tables and supplementary files (Rummagene). Names were converted to human gene symbols, whatever the organism studied; row order is not kept.

Genes (44): FMO2, SOD3, CFTR, KLK11, NDRG1, CLU, SPINK5, IFITM2, SFTA2, CYB5A, PTP4A2, XBP1, CYTL1, CP, SFTPB, SERPINF1, HNMT, CXCL17, C16orf89, TMSB4X, GDF15, SLC4A4, SERPINI1, CFHR1, VIM, PTP4A1, MGST1, RAMP2, COL1A2, CFH, MUC5B, SSR4, STEAP4, TMEM45A, KLHL24, SLC39A6, COL1A1, C3, SCGB3A1, LMO3, IFITM3, TFF3, SERPINA1, RNASE1
Column: pnas.2210113120.sapp.pdf-5-SCGB3A2
Caption: Appendix 01 (PDF)  Click here for additional data file

Genes (46): DSTN, MET, HES4, LY6E, FGFR3, ELAPOR1, CRLF1, NPNT, MDK, AGR2, SUSD4, GRHL1, HLA-A, CCDC80, CHN1, RHOB, MGP, NAMPT, SPARCL1, NEDD4L, BMP3, HSPA5, TSPAN4, EMID1, WSB1, ASAH1, ID4, PLK2, TMEM205, GADD45B, SOCS3, PPIC, CRACR2B, DHCR24, TENT5C, COXFA4L2, LGALS3BP, COL3A1, HEXIM1, GRN, PPIB, CST3, TMEM150C, CD55, CFI, HMGB3
Column: pnas.2210113120.sapp.pdf-6-HOPX
Caption: Appendix 01 (PDF)  Click here for additional data file

Genes (5): NR2F2, FKBP2, PRDX4, LTA4H, PLD3
Column: pnas.2210113120.sapp.pdf-7-NENF
Caption: Appendix 01 (PDF)  Click here for additional data file

Genes (43): PABPC1, RPS2, RPL29, RPL35, NPM1, MARCKSL1, RPS5, RPL13A, RPL26, RPS19, RPL10, RPL30, RPL18A, RPL13, RPL37, RPL7A, RPL36A, NACA, RPL5, RPL18, NDRG1, RPL28, RPL8, RPS21, RPL24, RACK1, RPS23, RPS6, PPP1R14B, TMSB10, RPS18, RPLP0, ACTG1, RPL6, RPL34, RPL12, RPS3A, RPL14, RPS3, EEF2, RPS12, TPT1, RPL32
Column: pnas.2210113120.sapp.pdf-9-TMSB4X
Caption: Appendix 01 (PDF)  Click here for additional data file

Genes (13): RPL39, RPS14, RPS16, RPL4, RPL9, RPL23A, EEF1D, RPL17, RPS27A, RPL15, RPL22, EEF1A1, RPL7
Column: pnas.2210113120.sapp.pdf-10-RPS15A
Caption: Appendix 01 (PDF)  Click here for additional data file

Genes (13): SOD1, TSTD1, FGF14, CIB1, ARL3, FAM81B, TMEM14B, CLXN, CFAP52, SEM1, DNALI1, CETN2, POLR2I
Column: pnas.2210113120.sapp.pdf-10-SMIM41
Caption: Appendix 01 (PDF)  Click here for additional data file

Genes (43): BSCL2, MLLT1, GALM, DTHD1, FOXJ1, C5orf15, DYNC2H1, RSPH9, ASL, TMEM107, LDLRAD1, DRC3, UGT2B17, C21orf58, ERLN, C12orf75, C11orf97, STK33, CATSPERE, ETFB, C6, CD164L2, ZDHHC1, EVL, PTPRN2, IFT57, MS4A8, DYNLT4, SPAG17, TPPP3, CDHR3, FOLR1, SAXO2, CCDC181, CCDC81, DRC10, CFAP141, AGR3, C22orf15, KIF21A, SPACA9, EFHC1, KIAA0408
Column: pnas.2210113120.sapp.pdf-11-AGR2
Caption: Appendix 01 (PDF)  Click here for additional data file

Genes (9): AGER, MUC5B, F3, SLC4A4, KRT5, STEAP4, EGFR, GAPDH, MUC1
Column: pnas.2210113120.sapp.pdf-14-Hs-SCGB3A2-C1_C2_ACDbio_RNAscope_Cat_549961_Cat_549961-C2
Caption: Appendix 01 (PDF)  Click here for additional data file

Genes (14): TP63, SOX9, MUC16, CHGA, C6, SCGB3A2, ASCL1, FOXJ1, SCGB1A1, SOX2, CDH1, SFTPC, SFTPB, CFTR
Column: pnas.2210113120.sapp.pdf-21-HOPX
Caption: Appendix 01 (PDF)  Click here for additional data file

Paper: PMC10268599
